Paper: PMC5307125
Source: Rummagene, which extracts columns of genes from supplementary tables. Genes are given as human symbols even where the study used another organism, and not in the table's order.

Column: ECAM2017-1456786.nxml--Fractions
Caption: the target malignant cells as shown by the corresponding inhibitory concentration 50% (IC50) in **Table 1**  The concentrations of the CN flower fractions, which induced 50% decrease in malignant cells survival, according to MTT assayCNE-2ZB1B2B3B4B5C1C2C3C4C5C6C7C8C9C105-Fu
Genes (9): C12orf57, C2, C3, C4A, C5, C6, C7, C9, PLEKHM1
